Paper: PMC4145015
Source: Rummagene, which extracts columns of genes from supplementary tables. Genes are given as human symbols even where the study used another organism, and not in the table's order.

Column: v1.xml-Table_5-Gene
Genes (7): CDHR1 CEP290 MPDZ RPGRIP1 SNRNP200 TOPORS USH2A
